Paper: PMC7305534
Gene lists read by software from the paper's tables and supplementary files (Rummagene). Names were converted to human gene symbols, whatever the organism studied; row order is not kept.

Column: BMRI2020-2961742.nxml--Proteins
Caption: of MMPs and TIMPs in AH and PL of all samples are shown in **Table 2**  Protein concentrations in the AH and PLODMMP-1MMP-2MMP-7MMP-9MMP-10TIMP-1TIMP-2TIMP-3TIMP-4
Genes (7): MMP10, MMP2, MMP7, MMP9, TIMP1, TIMP3, TIMP4
